Paper: PMC12538780 (part 1 of 3)
Gene lists read by software from the paper's tables and supplementary files (Rummagene). Names were converted to human gene symbols, whatever the organism studied; row order is not kept.

Column: 12967_2025_7135_MOESM3_ESM.xlsx-Cluster_0-gene_names
Genes (703): ACTR2, HSP90AA1, LGALS3, EIF1AX, CD84, FCN1, FOSL2, SERP1, RBM39, ARHGAP18, SPCS3, ARL5B, CELF2, PPP1R12A, FOSB, RPL23, GPCPD1, SYNCRIP, LAMP2, SH2B3, TSC22D3, SPRED1, TUBA1C, KPNB1, C5AR1, ELF1, NAP1L1, NABP1, PTAFR, XBP1, VEGFA, MBNL1, CXCL3, MT-ND1, STX4, C6orf62, NUFIP2, ATP2B1, SLC4A7, OSBPL8, VAPA, EIF5, VMP1, HNRNPU, RBM3, KMT2E, MGAT4A, NFKBID, RPN2, GNA13, RPLP1, ATP6V0E1, SARAF, OLR1, LILRB2, JUND, IFNGR2, RGS1, CYBB, PELI1, TGOLN2, DNAJA1, IQGAP1, SRSF2, ST3GAL1, ABL2, GSTO1, TLR4, SCAF11, KLF10, N4BP2L2, ARPC2, ATP6V0C, GRB2, SAMHD1, NUCLEOLIN, CCL3, ATG3, ACP5, PTGER4, MOB1A, PNRC1, TMSB4X, ROCK1, CXCL1, KRT14, EGR1, F13A1, UBE2R2, ZFYVE16, ZNF207, RAB7A, SLC16A3, MMP19, PGK1, AP1S2, PTP4A2, HBEGF, TNFRSF1B, GOLGA4, TNFAIP2, TMEM176B, CFL1, ZFHX3, G3BP1, PLXDC2, ZFP36L2, ZNF331, RUNX1, CDKN1A, RPL13A, CSF2RA, CSRNP1, MPEG1, GOLGB1, TUBB, NAMPT, MT-ND4L, DPYSL2, GLS, EIF1, PTPN1, DOCK4, HERPUD1, RNF149, SF1, IGSF6, VCAN, PFKFB3, BHLHE40, VOPP1, FNIP2, RPS10, RHOG, CLK1, CAP1, RAB10, RAC1, RNASE6, WASF2, SAMSN1, WSB1, CTSD, MED13L, TLN1, PTTG1IP, ITPR2, ETS2, PRPF40A, TAOK3, PAK2, FNBP1, IRF2BP2, SFPQ, TMBIM4, PEA15, YME1L1, SLC2A3, SRRM1, TIPARP, ARL4A, ATP6V0B, ITGA4, BTG2, KTN1, CIRBP, IRF1, HLA-DQB1, DAB2, UBE2D3, PABPC4, BAZ1A, SKAP2, HNRNPDL, ARPC4, SOCS3, AKAP9, CAST, MAT2A, TAGAP, KDM7A, NCKAP1L, ARL6IP1, CDC42, PTPRE, NFKBIE, MCL1, SLCO2B1, DDIT4, EMP3, HLA-DQA1, RPS26, METRNL, CXCL2, LEPROT, HSP90B1, NR4A2, PABPC1, PKM, TM9SF3, FAM120A, GNAS, ZNF267, GRINA, MYADM, RHOQ, DDX18, KMT2C, KRT5, RPS19, TFRC, RPS18, DNAJB6, TTC3, CELF1, ZEB2, MS4A7, SIRPA, ABCA1, DDX17, ID2, PCBP1, TAX1BP1, LMNA, GADD45B, FCGRT, BMP2K, RILPL2, TRA2B, AHNAK, SYNGR2, MGAT1, CD163, ATP6AP2, PARP14, HBB, SLC20A1, PLEKHB2, SSR1, SYAP1, SERPINA1, ZFP36L1, MTHFD2, SQSTM1, TTYH3, CALR, MAN2B1, BNIP3L, TAF1D, CCL3L1, BASP1, RHOB, ITGAV, HSPA9, PLIN2, GNAI3, CSNK1A1, LAPTM4A, H3-3A, FOS, IVNS1ABP, NFKB2, DDX21, MAP3K2, TACC1, SRSF9, HNRNPA3, SP100, FDCSP, ANKRD12, AKAP13, CITED2, CD83, MAP3K8, NEU1, TMEM165, PLEKHO1, NCOA4, UTRN, RGCC, ARL4C, SH3BP2, PMAIP1, SELENOS, PSAP, HLA-E, FAM133B, RBMS1, FERMT3, TYROBP, YWHAZ, IFNAR1, QKI, HNRNPA2B1, YPEL5, MT-ND4, RTN4, MFSD1, MAFB, TPP1, ARGLU1, FGL2, VSIR, ACTR3, RANBP2, PSMA6, MT-ND3, ATP6V1A, CTSS, PRMT9, TAPBP, ATP13A3, KCTD12, MTDH, GPBP1, DDX5, HES1, ASAH1, CREM, SELENOK, CCDC88A, TIMP2, TFEC, PHLDA1, SRRM2, CLTC, LCP2, HSPA1B, SLC38A2, IL4I1, SMAP2, DBI, IL10, RASGEF1B, ARL8B, SRSF7, ANXA5, MEF2C, TNFRSF1A, GRN, LILRB1, HLA-DMB, SPI1, RBM8A, CD81, LAPTM5, EFHD2, VPS35, LYN, DYNC1H1, S100A2, LRRFIP1, HSPA8, PRDM1, NR3C1, BRD2, SRGN, TAMALIN, DUSP2, BAZ2B, EZR, C3AR1, FCGR2A, NRP1, ATP6V1B2, FPR3, YWHAB, CD53, PRRC2C, GK, TGIF1, SLC8A1, CTNNB1, RALGDS, CYCS, CD14, WASHC4, TMED10, TGFB1, HNRNPK, TET2, ADAM28, RHOA, PTPRC, YY1, CYTH4, SLC15A3, SKIL, IDS, ATP1A1, HSPD1, FOXN3, ARL6IP5, IFI16, IRF8, ATP6V1G1, CTSL, LHFPL2, NINJ1, KDM6B, CD44, CCR1, PAPOLA, FLNA, TXNIP, HMOX1, RNASE1, SMG1, CCL4, NFKB1, LAIR1, HIF1A, EIF3A, SLC16A10, STK17B, FUS, IFNGR1, AHR, CMTM6, GPRIN3, MMP14, UBAC2, CTSH, SPAG9, ZFAND5, GPR183, ZFP36, LIMS1, HSPA1A, CALM1, TRAM1, CTSB, RBM25, GNS, THEMIS2, TCF4, CHD1, COTL1, BTG1, CEBPB, HLA-DMA, BST2, HEXB, HSPA5, FAM107B, FPR1, LGMN, CANX, ITGAX, CEP170, UBC, ATP6V0D1, PIM3, FTH1, DAZAP2, RNASEK, FRMD4B, LILRB4, VIM, RPS14, PRNP, DDX3X, SPINT2, TAGLN2, IL7R, OSM, KLF2, LYZ, TMBIM6, IL1RN, RNASET2, SRSF3, LITAF, RALA, MEF2A, CD93, IL10RA, TPM4, LCP1, G0S2, TUBA1B, SLC25A3, KYNU, ATXN1, CXCL8, REL, JMJD1C, OTUD1, CPVL, DMXL2, PPIB, SEPTIN2, EREG, TANK, SRSF5, GABARAP, CD86, MSN, SUB1, TSC22D1, BCAP31, SON, TYMP, COXFA4L3, EIF4A3, KLF4, HSPH1, HNRNPC, GNAQ, NRP2, SRSF11, JUN, IER5, YBX3, PLEK, PLSCR1, TOP1, HOOK3, APOE, IER2, ITGB2, RSRP1, PPP1R15A, RBM47, AOAH, SEC11A, HSPE1, S100A10, GNB1, KIF5B, CXCR4, DUSP1, INSIG1, TMEM123, UBE2B, JUNB, PTPN12, EPB41L3, IFRD1, STX11, RASSF4, CIITA, RGS2, GLUD1, TIMP1, TUBA1A, FILIP1L, ADAMDEC1, ATF5, STAT3, TLR2, APLP2, GPNMB, HMGB1, CLTA, RAP1B, IL6R, DUSP6, RNF13, CEBPD, PDIA6, C1QC, PHACTR1, DDX24, AMD1, CD68, PTGS2, TNFAIP8, TMEM176A, WIPF1, PPP1CB, PLXNC1, ETV3, PHIP, ANKRD28, CLEC7A, CCNL1, CPM, DICER1, FYB1, VPS13C, DSE, M6PR, TNFSF13B, NFKBIZ, PNISR, ADAP2, TNFAIP3, CXCL16, NLRP3, CFLAR, HNRNPH1, AREG, ETV6, CTSZ, MXD1, GLUL, CSF1R, RBPJ, DNAJB1, TGFBI, NFE2L2, GDI2, HSP90AB1, MS4A6A, IFI30, RAB31, EIF4A2, MRC1, CCL4L2, EMILIN2, IL1B, OLFML2B, MIDN, MARCKS, PICALM, ATP6AP1, BCL2A1, RNF213, IL13RA1, MACF1, PPT1, ATP1B3, ARHGDIA, PPIF, NR4A1, CYRIB, EIF4A1, NR4A3, PDIA3, ST8SIA4, CYRIA, SGPL1, GLA, CHMP1B, IQGAP2, SERPINB9, FNDC3B, MT-ND2, WTAP, GNAI2, RGL1, KRT13, HCLS1, SERINC1, EIF4G2, PPP1R15B, BIRC2, ETF1, ANXA1, SDCBP, STAB1, TCF25, PDE4B, BCLAF1, PLAUR, CCNI, ATRX, KLF6, PCBP2, JAK1, MAFF, SERPINB1, SF3B1, ARRDC3, DYNLL1, IER3, NFKBIA, MORF4L1, CAPZA1, SLC43A2, SOD2, NCF2, MAF, RNF130, HLA-B, ADAM9, LAP3, ANXA2, PLAU, ADGRE2, SGK1, RNF145, SAT1, ATF3, H3-3B, FOXP1, XRCC5, FCER1G, TPM3, BZW1, NAIP, MACROH2A1, SEMA4A, ICAM1, THBD, CHD2, BIRC3, RUNX3, ATF4, MT-ND5, PMP22, CD4

Column: 12967_2025_7135_MOESM3_ESM.xlsx-Cluster_0-Gene
Genes (696): ZFP36, CSNK1A1, RAB31, BCAP31, ANKRD12, MSN, RNF13, RPL13A, NFKB1, DICER1, PARP14, IVNS1ABP, FNBP1, TAF1D, CIITA, GPNMB, SEC11A, IFI30, CD84, NFKBIA, F13A1, NUFIP2, ABL2, NR4A1, PRRC2C, IDS, ETF1, MAFF, FAM133B, ARL8B, PAPOLA, HBB, SEPTIN2, ZNF207, HSPE1, YWHAB, VMP1, HNRNPK, WASHC4, RPLP1, GK, ARL4A, ZNF267, ADGRE2, GNB1, HNRNPH1, RHOB, ANXA1, DNAJA1, CXCL3, BZW1, TNFAIP2, TUBA1C, STK17B, SRSF9, RASSF4, CTSD, FUS, TGIF1, KRT13, PDIA3, MMP14, RNASEK, CYRIB, DYNLL1, HSPA8, MRC1, ARL6IP1, PELI1, SH3BP2, TCF4, TGFB1, MAN2B1, KRT5, PRMT9, SFPQ, ARL6IP5, TUBA1B, ATP1A1, PLEKHB2, CD68, HIF1A, SAMHD1, SCAF11, TMEM165, CCL3L3, EGR1, LGMN, SUB1, CPVL, MACROH2A1, HNRNPDL, LYN, KMT2E, DDX24, PRNP, ZFP36L2, CITED2, LILRB1, IQGAP1, ATP6V1A, METRNL, FCN1, SMAP2, OSBPL8, YPEL5, YBX3, CAP1, MGAT4A, SRSF3, THBD, SERPINB9, HSP90AA1, CPM, TGOLN2, DDIT4, SPRED1, ATRX, TYMP, TYROBP, BAZ2B, LAIR1, ETS2, CD93, GRINA, KCTD12, SRRM1, IFRD1, C6orf62, SARAF, AKAP9, GLUL, TUBB, NUCLEOLIN, RAC1, MXD1, SSR1, ITGAX, BASP1, BHLHE40, PTP4A2, CCDC88A, NAIP, DDX3X, PTGS2, CELF1, STX11, CTSL, TPP1, SYNGR2, RILPL2, TFRC, HERPUD1, PABPC1, LEPROT, HNRNPA3, KTN1, FLNA, SPINT2, SRSF7, SELENOS, CD14, TTYH3, C1QC, SYAP1, TCF25, EZR, NR4A3, SAT1, NFKBIE, GSTO1, PHACTR1, TANK, IL10RA, RPL23, ATP6V0B, MGAT1, PTPRC, MACF1, CCL4L2, CTNNB1, PTPN12, VSIR, LAMP2, CSRNP1, DSE, INSIG1, ETV3, TPM4, HLA-E, PNISR, HMGB1, ADAM9, EMILIN2, REL, TRAM1, NFKBIZ, PTGER4, RAB7A, BTG1, SEMA4A, BMP2K, NFKBID, SLC15A3, ETV6, PEA15, ATF4, ZNF331, OTUD1, NRP1, FGL2, SRSF11, GOLGA4, LMNA, IFNGR1, ITGAV, MOB1A, C5AR1, ATP6V1B2, ST8SIA4, TNFAIP8, IFNGR2, RBM47, IER3, HNRNPA2B1, CXCR4, AHNAK, YY1, CSF1R, QKI, MORF4L1, JUN, PLIN2, ARPC2, YWHAZ, APLP2, UTRN, CCL3, GLS, CFLAR, NCKAP1L, RPS14, RANBP2, IFNAR1, PMAIP1, WSB1, AOAH, PPIF, LCP2, IL1B, GDI2, DYNC1H1, TM9SF3, ACTR3, KLF4, MAF, HNRNPC, RHOQ, RHOA, EIF4A3, BIRC2, GLUD1, TMBIM4, PLAU, CMTM6, CEBPB, IL7R, GPRIN3, SELENOK, ATP6V0D1, PTPRE, KDM7A, RPS10, NFE2L2, HLA-DMA, EIF4G2, RNASE6, LAP3, FERMT3, LHFPL2, LITAF, XRCC5, KRT14, ATP6V0C, IL4I1, AKAP13, SP100, IQGAP2, ARL5B, ATP6V0E1, FCGR2A, CTSB, AHR, TMSB4X, GPCPD1, CD4, CD83, FNIP2, TAOK3, KIF5B, HSPA1B, VPS35, SH2B3, IL6R, TXNIP, ITGA4, CSF2RA, TSC22D3, RSRP1, LILRB4, FOXN3, SRRM2, TNFAIP3, LYZ, PHLDA1, GADD45B, ZEB2, ARRDC3, RGCC, RNF213, PTTG1IP, H3-3A, MS4A7, CHMP1B, TMEM123, RBM25, SON, SLC16A3, DMXL2, SOCS3, SLC20A1, MFSD1, KDM6B, IL1RN, HEXB, BST2, FPR1, BCLAF1, CD81, RALGDS, LIMS1, VCAN, RUNX1, HSPH1, VPS13C, LGALS3, SKIL, MS4A6A, EPB41L3, CYCS, SERINC1, FTH1, VEGFA, MTHFD2, CLTA, M6PR, PIM3, FOXP1, G3BP1, PPP1R12A, MCL1, TLR2, SLC25A3, RGS2, BNIP3L, SGPL1, BCL2A1, SLC2A3, SLC38A2, GNA13, PLSCR1, SLC8A1, RBM3, CTSH, PLXDC2, DUSP1, FCGRT, CXCL2, PLAUR, FOS, ATP6AP1, DNAJB1, SF3B1, UBAC2, ATP1B3, SPAG9, HLA-B, SYNCRIP, IER5, HLA-DMB, TAMALIN, FOSL2, CCNI, ROCK1, NAMPT, RGS1, HBEGF, RBMS1, GLA, GOLGB1, EIF5, ANKRD28, MEF2C, GRN, CCNL1, FOSB, CD163, STAT3, ANXA5, SAMSN1, XBP1, DDX5, SLC16A10, NR3C1, LILRB2, FAM107B, IL10, JUNB, PLEKHO1, COXFA4L3, BRD2, SLC4A7, CTSZ, LCP1, TFEC, TRA2B, WASF2, GPR183, AREG, PPT1, MPEG1, CTSS, CYBB, PTPN1, SLC43A2, HSPA1A, MAT2A, STX4, KLF6, PCBP2, RNF149, ADAMDEC1, IRF8, GNAI2, SPI1, RHOG, LAPTM5, MARCKS, RGL1, TAGLN2, HCLS1, ICAM1, MMP19, COTL1, LAPTM4A, HLA-DQA1, PLEK, TLR4, FPR3, S100A10, HSPA9, RBM8A, RAB10, RNF145, SIRPA, DUSP2, ITPR2, ATG3, EREG, PHIP, CEBPD, TMEM176B, TLN1, RNASET2, CREM, PPP1CB, CFL1, EIF4A1, CEP170, PLXNC1, ZFYVE16, AMD1, KLF2, IGSF6, BTG2, HSP90B1, TMBIM6, IER2, JMJD1C, ATP2B1, ATF5, TIPARP, RAP1B, CLEC7A, IL13RA1, AP1S2, SPCS3, RASGEF1B, UBE2R2, OLR1, N4BP2L2, SERP1, FYB1, NRP2, FRMD4B, TNFSF13B, KYNU, PSMA6, FNDC3B, PSAP, EIF4A2, RPN2, EMP3, EFHD2, SKAP2, TUBA1A, MAP3K2, GABARAP, PDIA6, ARHGAP18, ID2, PMP22, WIPF1, ITGB2, ARGLU1, STAB1, ATXN1, DDX21, CHD1, ATP6V1G1, TAGAP, RBM39, C3AR1, CHD2, SRSF2, MIDN, APOE, HMOX1, ZFAND5, SRGN, CD53, TAX1BP1, ACTR2, NLRP3, ABCA1, CD86, HNRNPU, PCBP1, PRPF40A, VOPP1, IFI16, CIRBP, IRF2BP2, NCF2, PDE4B, MBNL1, EIF1, WTAP, SDCBP, OLFML2B, SERPINB1, DNAJB6, CLTC, PICALM, PNRC1, CALM1, ASAH1, FAM120A, DDX18, PPP1R15B, GNS, PTAFR, DBI, SGK1, RTN4, CXCL8, TIMP1, GNAS, TIMP2, NABP1, HSP90AB1, TSC22D1, FCER1G, S100A2, TGFBI, HES1, FDCSP, SRSF5, CXCL16, CALR, RPS26, TMEM176A, PGK1, UBC, IRF1, MARCHF1, MAP3K8, CAPZA1, CXCL1, JUND, CDKN1A, EIF1AX, ATF3, MTDH, NAP1L1, NINJ1, TMED10, THEMIS2, HLA-DQB1, SMG1, EIF3A, GNAI3, NEU1, DPYSL2, BIRC3, DOCK4, MEF2A, MYADM, H3-3B, ZFP36L1, SLCO2B1, CCR1, KLF10, TNFRSF1A, RUNX3, SF1, RPS18, G0S2, PABPC4, TNFRSF1B, DDX17, MAFB, BAZ1A, CYTH4, OSM, CDC42, VAPA, VIM, TPM3, HSPD1, KMT2C, UBE2D3, PPP1R15A, UBE2B, CELF2, DAB2, PAK2, YME1L1, RBPJ, HSPA5, TAPBP, TTC3, ZFHX3, ST3GAL1, SERPINA1, RNF130, LRRFIP1, GNAQ, TET2, PKM, ACP5, GPBP1, ADAM28, RNASE1, KPNB1, NR4A2, CLK1, FILIP1L, JAK1, PFKFB3, NFKB2, RPS19, TACC1, DUSP6, CYRIA, ARHGDIA, PPIB, GRB2, ANXA2, CD44, CANX, PRDM1, MED13L, ARL4C, HOOK3, RALA, ARPC4, CCL4, ATP13A3, ELF1, SQSTM1, ADAP2, TOP1, DAZAP2, ATP6AP2, NCOA4

Column: 12967_2025_7135_MOESM3_ESM.xlsx-Cluster_1-gene_names
Genes (420): OTUD1, NRG1, NFKBIA, VSIR, RPS23, EDEM1, SAMSN1, SPARC, APOC1, COTL1, MNDA, LYZ, FOSB, ATP1B3, TAGAP, FOSL2, TREM1, PLTP, RPLP0, RBM39, METRNL, CD83, JUN, SGK1, VCAN, SRRM2, HSPA5, AP1S2, GABARAPL1, CREM, RPS16, CTSH, SOCS3, SRSF3, APOE, SLC8A1, PNRC1, PGK1, IER5, IER3, RPS11, PPP1CB, FTL, DAB2, RPL18, C1QB, FGL2, EREG, ATP2B1, ARL4A, S100A9, ARL5B, NAP1L1, CFLAR, TMSB4X, CYCS, NR4A3, FDCSP, BHLHE40, MAFF, CSNK1A1, ATG3, PDE4B, EIF4A1, HSP90AA1, YBX3, MAP2K3, PTGER4, ZFP36L1, SLC2A3, GPR183, POU2F2, SLC40A1, CEBPB, LIMS1, ICAM1, HLA-DRB5, HNRNPA3, RPL35A, LAPTM5, C1orf162, CHD2, SRSF2, RARRES1, HNRNPA2B1, PMAIP1, CCDC88A, KLF10, LILRB1, WIPF1, GPCPD1, DYNC1H1, PEA15, PABPC4, EEF1G, TYMP, GK, SORL1, ID2, RASGEF1B, ATP6V0D1, PLAUR, MMP12, GNAI2, HIF1A, MTDH, ZEB2, DDX5, CREG1, RAB31, KLF4, HNRNPU, GLUL, DNAJB6, XBP1, TNFAIP3, RPL23, SERPINB9, RNF149, CPVL, RGS1, TANK, VEGFA, DNAJB1, PLSCR1, PABPC1, CHMP1B, SLC43A2, FUCA1, CD48, JUND, JAML, RPS8, H3-3A, ADGRE2, MSN, ATP13A3, ITGAX, PHACTR1, OSM, COMMD6, SYAP1, AHNAK, CCNL1, YME1L1, LYN, KLF6, B2M, CYTIP, FAM133B, BIRC3, CEP170, RALA, RPS3A, EFHD2, CD300E, LST1, PRDM1, FOS, CLEC7A, PTPN1, MXD1, RPS7, CORO1A, RACK1, CCL20, REL, CXCL8, ZFP36L2, HSPA8, MT-ND1, PPP1R15A, ACP5, NAMPT, COXFA4L3, S100A4, MMP19, HERPUD1, THBD, MIDN, KDM6B, TIPARP, JUNB, CD59, PIM3, ROCK1, H3-3B, SON, NFKBIZ, ITM2B, PHLDA2, TCF25, RPS15A, IL1B, UBAC2, DNAJA1, CXCL3, PURB, PTGDS, RPL4, SKIL, BTG2, ATOX1, PNPLA8, GPNMB, CHML, ATF3, RPL22, RPL10A, NFE2L2, MAP3K8, YWHAH, PPIF, IQGAP1, TSC22D3, LGMN, HBB, GRB2, LCP1, MMP9, PPP1R15B, RPL11, AOAH, FXYD5, SKAP2, CDKN1A, ARPC2, CD9, DDX21, EIF4G2, CCL4L2, ALDH2, TAMALIN, HSP90AB1, ARPC3, RPS10, THBS1, SRGN, RPL9, RPL14, NABP1, IER2, MS4A7, RPS12, BASP1, MBNL1, FAU, FCGR2A, C1QA, PLXDC2, RPL8, RPL30, C5AR1, CD44, RPL5, PLD3, NLRP3, CMTM6, HCLS1, ITGA4, CEBPD, SOD2, RNASE1, IVNS1ABP, LDHA, ZFAND5, RASSF5, TNFRSF1B, MAT2A, EIF5, YWHAZ, JMJD1C, UBA52, TPM3, VASP, YWHAB, TNFAIP8, LCP2, EZR, KRT14, BNIP3L, TET2, DDIT4, CSF1R, CCL3L1, ETV6, HNRNPK, STK17B, INSIG1, SH3BGRL3, EIF1, SELENOP, LRRFIP1, NFKBID, CLEC10A, RPL28, RPL24, LITAF, PTPRC, HNRNPC, AKAP13, NFKB2, IL10, STX11, ZFP36, RPL6, CIITA, GADD45B, PRMT9, ETS2, HCST, GNAS, CXCR4, UBC, ZNF267, OLR1, TIMP1, DUSP1, BCL2A1, HLA-DQB1, ITPR2, TGIF1, IFI30, FPR1, PDIA3, RPL37, S100A8, RILPL2, CXCL2, NFKB1, FLNA, EIF4A3, EEF1B2, CCL4, ACTR2, FOLR2, FYB1, PTPRE, LIPA, TLR2, BTF3, NR4A2, SH2B3, RPSA, SAMHD1, FUS, RTN4, SERPINA1, RPS13, RPL36A, WSB1, EMILIN2, NR4A1, GLS, ETV3, ITGB2, CCL18, RPL7A, PPA1, RBM47, ADAMDEC1, RPS21, AREG, PFKFB3, RPS24, TUBA1A, RUNX3, SERPINB1, DUSP2, SERP1, FTH1, VIM, SFPQ, IL10RA, LILRB2, CTSL, FCN1, NACA, TPT1, IL1RN, CTSC, DDX3X, LGALS2, CD55, DSE, TGFBI, CD93, MCL1, PTGS2, EEF1A1, A2M, RGS2, HBEGF, PTP4A2, ARL4C, TPM4, MYADM, SELENOK, RPL29, CSRNP1, LMNA, C1QC, HSPA9, ANXA1, CTSD, EMP3, SERPINF1, UBE2D3, RGCC, MARCKSL1, BTG1, ZNF331, G0S2, PLEK, PRRC2C, CCL3, HNRNPAB, CHD1, HSPA1A, AHR

Column: 12967_2025_7135_MOESM3_ESM.xlsx-Cluster_1-Gene
Genes (418): MAP2K3, FUCA1, PPA1, PNRC1, RPS23, PTPN1, PLEK, KLF10, CD83, ARL4A, S100A4, PLD3, ACTR2, NFKB2, BIRC3, CD59, RPL10A, ITGB2, C1orf162, SLC40A1, PLAUR, TLR2, FOSL2, GADD45B, CPVL, BCL2A1, ZEB2, VIM, ARL5B, G0S2, YWHAZ, NFKBIA, GPR183, RPL30, TSC22D3, BASP1, MYADM, ZNF267, LILRB1, IER3, RTN4, CSNK1A1, SELENOK, YBX3, MSN, ZFP36, SERPINB1, CCL4, MMP19, RACK1, RPL4, NR4A1, AHNAK, CIITA, CHD1, MS4A7, BHLHE40, TNFRSF1B, CXCL2, SGK1, ACP5, BTG2, CLEC7A, CCL3L3, PHLDA2, FGL2, ETS2, HBEGF, HNRNPAB, ITGA4, JUND, UBAC2, SKAP2, XBP1, IL1RN, TMSB4X, JAML, VEGFA, C1QC, MMP12, RPL22, EIF4G2, METRNL, TPM3, COXFA4L3, DYNC1H1, RPL8, POU2F2, DNAJA1, TCF25, TREM1, RPL9, ATP2B1, RPL14, EFHD2, HBB, MBNL1, TYMP, EZR, EIF1, SRRM2, THBS1, ATF3, LYN, IVNS1ABP, RPS3A, MXD1, SRGN, ATP13A3, TNFAIP8, CHML, TAGAP, APOE, FOS, RPL29, CYCS, TGFBI, ALDH2, SERPINB9, FAM133B, HSPA8, RPS11, PTGER4, TIMP1, LGALS2, RPL23, HSP90AB1, KRT14, RPL6, CEBPB, H3-3B, NFKBID, CEBPD, PMAIP1, HSP90AA1, ITPR2, BNIP3L, YWHAH, HLA-DRB5, PRMT9, CTSC, IL1B, NAP1L1, FOLR2, NR4A2, C5AR1, GLS, HLA-DQB1, VSIR, SELENOP, RASSF5, CXCR4, B2M, ADGRE2, UBC, HNRNPC, FCGR2A, PDE4B, HSPA9, CTSD, DNAJB6, TPT1, JUN, PRRC2C, SERP1, KDM6B, DUSP2, OTUD1, NAMPT, PTGDS, YWHAB, CD300E, TUBA1A, CCL20, VASP, PPP1CB, IER2, ID2, HNRNPA3, CCDC88A, EIF5, HSPA1A, ZNF331, FAU, PFKFB3, RPS12, RPL35A, UBE2D3, IER5, RPS24, RARRES1, EMILIN2, RPS21, GPNMB, CTSH, FTL, CMTM6, C1QA, RPS7, SH3BGRL3, NABP1, PPIF, JMJD1C, CREG1, SLC8A1, RNASE1, WIPF1, JUNB, NACA, CSF1R, UBA52, AHR, LMNA, PABPC4, HNRNPU, IFI30, NFE2L2, ARPC3, SFPQ, DSE, SERPINA1, PDIA3, ATP1B3, RALA, SON, COMMD6, FPR1, ITGAX, PTGS2, SLC2A3, IL10RA, RILPL2, ARL4C, SYAP1, FDCSP, LCP1, FYB1, SAMSN1, GABARAPL1, GPCPD1, MAFF, PGK1, CHD2, PHACTR1, STX11, FLNA, LIMS1, DDIT4, ZFAND5, EEF1G, SORL1, SERPINF1, INSIG1, RPL18, OLR1, RPL11, AREG, KLF4, PPP1R15A, S100A9, CORO1A, GNAI2, THBD, KLF6, PLXDC2, EMP3, LITAF, SAMHD1, HNRNPA2B1, RBM39, RGS1, RPS15A, TNFAIP3, CD48, RUNX3, C1QB, GK, AKAP13, CTSL, TET2, STK17B, RPSA, CHMP1B, AP1S2, CSRNP1, TPM4, LST1, BTF3, FXYD5, TAMALIN, EEF1A1, NFKB1, AOAH, CD44, PTP4A2, PLTP, SRSF2, REL, FUS, RPS8, BTG1, ATP6V0D1, SKIL, SPARC, RNF149, HNRNPK, OSM, EIF4A3, MTDH, CLEC10A, NRG1, EEF1B2, MAT2A, ROCK1, LGMN, CFLAR, PABPC1, ZFP36L2, CEP170, NLRP3, DDX21, CREM, RPL37, ICAM1, CXCL3, CD9, MCL1, LRRFIP1, MARCKSL1, ADAMDEC1, IQGAP1, CD55, PPP1R15B, RGCC, EDEM1, WSB1, RPS13, GRB2, A2M, FOSB, DUSP1, NFKBIZ, S100A8, VCAN, GNAS, DDX5, RPL28, EIF4A1, ARPC2, RPL36A, PURB, PNPLA8, TIPARP, LAPTM5, ITM2B, YME1L1, HIF1A, RPL7A, SRSF3, CCNL1, RAB31, DAB2, FCN1, MNDA, PIM3, RASGEF1B, NR4A3, CXCL8, ANXA1, ATG3, SLC43A2, RBM47, MMP9, GLUL, CYTIP, CCL18, LCP2, FTH1, HERPUD1, CDKN1A, ETV6, DDX3X, ZFP36L1, PLSCR1, ETV3, ATOX1, RPS10, RPS16, HCLS1, LILRB2, CCL3, H3-3A, LDHA, PEA15, RPLP0, PTPRE, TGIF1, LIPA, RPL24, RPL5, MIDN, CCL4L2, APOC1, MAP3K8, RGS2, CD93, SH2B3, EREG, HSPA5, SOCS3, TANK, IL10, LYZ, DNAJB1, COTL1, PRDM1, HCST, PTPRC

Column: 12967_2025_7135_MOESM3_ESM.xlsx-Cluster_2-gene_names
Genes (505): PGD, PLEKHO2, ATP6V0B, ZFP36, NAMPT, IFI16, LRRFIP1, CREG1, CLTA, CSF1R, ABCA1, CSTB, GRB2, TLR4, LITAF, PTPN1, SRGN, CELF1, MMP14, HSP90AA1, RDX, CANX, MMP9, FYB1, RPL36A, LGALS3, HLA-DPA1, ADA2, CD4, RAP1B, RPSA, FCHO2, CMTM6, SQSTM1, RHOB, LAMP2, CD63, C5AR1, BTG2, JUN, IFNAR1, WASF2, CIRBP, ASAH1, GNS, ST3GAL1, GOLGB1, DDX3X, APOE, RPS2, BRI3, IGSF6, SDC3, GLUL, FCGR2A, RPL7, RNF149, KLF6, PABPC1, RPLP0, GASK1B, ATP6V1A, RUNX1, ARL6IP5, RAB10, MAF, ACTR2, LXN, CCR1, NRP1, MT-ND3, COLEC12, CSNK1A1, RASSF4, HNMT, TFEC, FCN1, FUCA1, CYTH4, G0S2, TMED10, RPS27L, RPS6, CD44, PLA2G2D, MNDA, PLXND1, RPL17, FAU, SMARCA2, APLP2, SGK1, A2M, DAB2, PARP14, PNRC1, NCKAP1L, HNRNPA2B1, NRP2, RPL26, ITPR2, SELENOS, ATP6AP2, ABI1, CD68, NFKBIA, CTSL, RPS19, RTN4, PLEKHB2, MGAT1, DMXL2, SERINC5, CREM, BMP2K, SOD2, HNRNPU, ATP6V1G1, RPS3A, RGS2, ABL2, BNIP3L, QKI, HLA-E, AP2A2, WIPF1, WTAP, RPS7, MTDH, PTGDS, JUND, C3AR1, RPL8, CCDC88A, RPS24, KCTD12, HSPA8, C6orf62, NR1H3, LAPTM5, DICER1, SF3B1, JAML, RPS16, SRSF5, CD83, MBNL1, MGAT4A, PPP1R15A, SERPINF1, NCEH1, IQGAP2, SNX6, CD84, FCGRT, HERPUD1, KLF4, ENPP2, DNAJA1, CTSD, MT-ND4L, RPL5, CTSC, SNX2, RPS27, PLAU, TMBIM6, DNASE2, TSPAN4, KTN1, CCL2, CAPG, SCAMP2, SCARB2, HSPA1A, SERINC1, S100A4, MT-ND2, IL1B, ABHD12, RAP2B, RPS18, SLC15A3, AHNAK, TACC1, IER2, TCF4, SEMA4A, H3-3B, C2, TGOLN2, CITED2, EIF3A, MACF1, ADAMDEC1, RPS23, RGL1, VMP1, MAN1A1, GNAS, SLC2A3, RPLP2, CXCL3, HEXB, MAT2A, DNAJB6, KCNMA1, PPP1R15B, CD14, FOXO3, DDX5, TRAM1, PDE4DIP, CKLF, COTL1, FOLR2, C1QB, EPB41L3, FAM120A, GRN, HSPA1B, ADAM9, ACP5, RALGDS, CD53, CYBB, HSP90AB1, IL2RA, RPS5, TTYH3, TYMP, S100A8, SDCBP, TNFRSF1A, FOS, MAFB, TMEM176A, RPS15A, TFRC, SPRED1, CXCL2, HIF1A, GPR183, CD81, SLC40A1, APOC1, RPL34, SCPEP1, FOSB, PAPSS2, PLIN2, PLEKHO1, CAPZB, SELENOP, ATP6V0E1, CALM2, TIMP2, LST1, YWHAZ, NPL, LILRB4, SLCO2B1, WWP1, SOCS3, TNS3, WSB1, RPL30, ASPH, RPL31, BCAP31, MMP19, BLVRA, DAZAP2, CXCL8, SLC1A3, CAST, SCAF11, TMEM176B, G3BP1, MYO5A, EIF4G2, HAVCR2, TNFAIP2, TCN2, HEXA, CYFIP1, GADD45B, DUSP1, HLA-A, CEBPB, ZFP36L2, KLF2, GRINA, PSAP, SH3BGRL3, CCL4, CPM, MARCKS, FDCSP, DDX17, GM2A, MS4A6A, HSP90B1, MPEG1, ATOX1, GOLGA4, NFE2L2, IFRD1, NR4A2, RPS14, ITM2B, RPL10, FRMD4B, RARRES1, GAS6, BLVRB, RPL3, MPP1, RPS4X, CD163L1, RPL10A, IL18, AKR1B1, GNG10, LGMN, IL10RA, IL7R, RNF213, GNA13, RPS15, RNASE1, MS4A4A, KRT14, ZFAND5, ATF3, LAMP1, PLEK, TSC22D1, IQGAP1, PLA2G7, RPLP1, TNFAIP3, LILRB5, SAT1, SH2B3, RNF13, RPL11, EREG, UBE2D3, RPL15, ADAP2, CLTC, F13A1, RBMS1, STAB1, BIRC3, ITGAV, ZFP36L1, ATP6V0D1, TPP1, NUPR1, PRNP, MAN2B1, STX7, ZEB2, C1QA, RPS25, RPS17, CD209, HLA-DPB1, TALDO1, GNPTAB, CCL3, PRDX1, SERPING1, SGPL1, LAIR1, NAIP, TBC1D9, AKR1A1, EFR3A, NABP1, MS4A7, GPR155, FRMD4A, RPL18A, MCL1, GLUD1, ARL6IP1, DUSP6, EEF1G, LHFPL2, ZFYVE16, THEMIS2, ATP6AP1, MFSD1, DNAJB1, RPL41, SLAMF8, NPC2, MGLL, RPL23A, NAGK, B3GNT2, EGR1, CTSZ, FMNL2, EIF4A1, CXCL12, CALU, HSPH1, RPL32, RSRP1, ATP6V1B2, GPNMB, PABPC4, ALOX5AP, LMNA, LIPA, CFD, LY96, RPS8, ACAP2, VOPP1, LAP3, ME1, LAPTM4A, RPL6, PMP22, AP1B1, TXN, CD99, VCAN, GPR34, PEBP1, ELL2, ARHGAP18, BHLHE40, AHR, RPL35A, PLD3, CPEB4, FTL, RPS3, RBM47, ZNF331, HMOX1, SLC7A8, NFIC, JAK1, CTSS, RNF130, CD59, UGCG, SNX10, JUNB, CXCL9, TNFSF13B, ARRDC3, CCL18, RGS1, CLN8, SPARC, HLA-DMB, AREG, CHMP1B, H2AJ, HSPA5, SIGLEC1, STAT1, CORO1A, TAPBP, YBX3, ACP2, ATP6V0C, MRC1, ICAM1, NEU1, FPR3, OLFML2B, MT-ND1, IGF1, ANXA5, NCOA4, CCNL1, ARL4C, RPS27A, MMP12, CD163, FUS, FNIP2, RPL13, UBC, CTSB, C1QC, MTSS1, IER3, S100A9, STOM, PLTP, DST, CMKLR1, RPL29, RPL27, EGR2

Column: 12967_2025_7135_MOESM3_ESM.xlsx-Cluster_2-Gene
Genes (500): TACC1, APLP2, JUND, A2M, RPL27, ITM2B, HNMT, PLEKHO1, PGD, GPR155, BLVRB, DAZAP2, DNAJB6, DAB2, DUSP6, ATP6V1G1, ANXA5, HSP90B1, RPL18A, MGAT4A, IGSF6, NFE2L2, MPEG1, PARP14, MTSS1, SQSTM1, KTN1, RAP2B, IL10RA, CHMP1B, SH2B3, NPC2, DDX17, MMP12, CXCL9, PABPC4, HMOX1, CD83, NAMPT, GM2A, SCAF11, CYBB, PSAP, SGPL1, COTL1, RPS15, ATP6V0C, SLC15A3, IL18, SLC7A8, FCGR2A, EGR1, CD163L1, ACAP2, AP2A2, RPL7, KLF2, GRN, TNFAIP3, RGL1, CYTH4, AKR1A1, RPL5, FAM120A, STAB1, BMP2K, LILRB5, LHFPL2, RPL32, RPL26, HLA-DPA1, ENPP2, EGR2, RPL35A, LY96, RPS2, KRT14, LAMP2, NCKAP1L, RALGDS, DUSP1, CYFIP1, HLA-DPB1, IER2, UBE2D3, C1QA, CXCL2, JAK1, RPLP1, RPS5, WTAP, GNAS, TYMP, MFSD1, DNASE2, CTSL, ABHD12, S100A4, TCF4, RPS3A, PTGDS, RPS17, MNDA, CD163, SERINC1, BRI3, COLEC12, ZFAND5, PLD3, TIMP2, BLVRA, TNS3, SNX2, RPL6, CPM, NABP1, IQGAP1, RASSF4, ALOX5AP, CD4, LILRB4, HLA-E, S100A9, LAIR1, TXN, EIF3A, RPS25, TMEM176B, PDE4DIP, MAT2A, HERPUD1, PLTP, TFEC, TSPAN4, CD53, CIRBP, ATP6V1B2, CD99, GNS, CTSB, VMP1, ARHGAP18, LRRFIP1, RPS27L, FRMD4A, CEBPB, ADAM9, CCR1, HSPA5, LIPA, MGLL, SELENOP, RPL3, MS4A4A, CFD, GOLGB1, ATP6V0D1, H3-3B, ZFYVE16, TALDO1, HLA-DMB, DNAJA1, CXCL12, MCL1, EEF1G, RNF149, ABL2, CD84, ZFP36, AKR1B1, FCGRT, YWHAZ, FYB1, ADA2, HLA-A, CCL18, GLUD1, SRGN, HSP90AA1, SF3B1, ZNF331, JUNB, LST1, ARL4C, TFRC, PLA2G7, RARRES1, RPL36A, PLEK, LGALS3, FOXO3, PRNP, GADD45B, CCNL1, RAP1B, ATOX1, CSTB, TMBIM6, MAFB, KCTD12, FMNL2, ACTR2, WASF2, ASPH, AREG, YBX3, RPL31, MACF1, RPS27, SGK1, CTSZ, RPL29, HSPH1, MMP19, CORO1A, TRAM1, BNIP3L, ARL6IP1, BCAP31, TLR4, ARL6IP5, ADAP2, SCARB2, NFIC, VOPP1, RPS16, TGOLN2, TAPBP, IGF1, EIF4A1, CREG1, LAPTM5, THEMIS2, RPL10, TSC22D1, RPS24, TNFAIP2, ARRDC3, CANX, NR4A2, BIRC3, FRMD4B, SLC40A1, EIF4G2, QKI, FUS, F13A1, NCOA4, NFKBIA, DDX5, SMARCA2, SEMA4A, MTDH, RPL34, FDCSP, SCAMP2, RNASE1, EFR3A, CCL2, EPB41L3, CMKLR1, RPL13, RPS18, FCN1, FNIP2, RPL8, H2AJ, RPS19, C6orf62, SRSF5, SPRED1, NAGK, MS4A7, BTG2, RPLP0, B3GNT2, CXCL3, NPL, STAT1, SELENOS, DST, FUCA1, HEXA, TNFSF13B, IL2RA, HSPA8, RPS6, ST3GAL1, RSRP1, SERINC5, RPS3, CCDC88A, ZEB2, SDC3, MAN2B1, RGS2, SH3BGRL3, RPS8, ASAH1, GLUL, RPL11, IFI16, DICER1, FAU, RGS1, MMP9, TMED10, LMNA, IER3, CLTA, GAS6, CTSC, HNRNPU, RDX, IFNAR1, PTPN1, LGMN, HAVCR2, SAT1, CD68, CXCL8, APOC1, WSB1, RTN4, MBNL1, CALM2, ATF3, S100A8, HIF1A, OLFML2B, NUPR1, RPS27A, RNF213, GNPTAB, CELF1, TBC1D9, RPL41, C5AR1, PPP1R15B, GRB2, APOE, CD81, RPL30, ABCA1, AHR, NEU1, PEBP1, GRINA, FOLR2, WIPF1, CALU, MAF, RAB10, SCPEP1, MGAT1, LAMP1, ATP6AP2, CLTC, PAPSS2, ATP6V0B, ICAM1, LAPTM4A, EREG, CD63, SERPING1, ACP2, MAN1A1, NR1H3, CD14, NRP2, RPS15A, PLAU, BHLHE40, ZFP36L2, CD209, FOSB, HSPA1A, IQGAP2, TCN2, MYO5A, MS4A6A, G0S2, PLIN2, SLAMF8, RHOB, MARCKS, HEXB, ACP5, MPP1, CPEB4, SNX6, CITED2, CTSD, C1QC, G3BP1, CLN8, GOLGA4, GPR34, C1QB, RPL23A, CSNK1A1, PABPC1, SDCBP, CAPZB, AP1B1, RPS14, CCL4, GPNMB, CD59, CREM, DNAJB1, RPS7, MARCHF1, JAML, PLEKHO2, SNX10, CKLF, RUNX1, CD44, RPL10A, ATP6AP1, SERPINF1, FCHO2, ELL2, STX7, RPL15, RPLP2, PLXND1, PLEKHB2, SIGLEC1, RBMS1, CAPG, KCNMA1, WWP1, SLC1A3, DMXL2, RNF130, RBM47, MMP14, SLCO2B1, C3AR1, ME1, SPARC, IFRD1, C2, DDX3X, RPS23, VCAN, NAIP, ATP6V1A, TTYH3, ABI1, NCEH1, RPL17, SOCS3, HNRNPA2B1, TPP1, UBC, MRC1, RPSA, CTSS, NRP1, PRDX1, SLC2A3, ADAMDEC1, FTL, HSP90AB1, TNFRSF1A, FOS, ITPR2, UGCG, ATP6V0E1, TMEM176A, KLF6, GNA13, KLF4, PNRC1, ZFP36L1, PPP1R15A, CMTM6, IL1B, HSPA1B, AHNAK, PMP22, LITAF, LXN, FPR3, GASK1B, CSF1R, CCL3, PLA2G2D, LAP3, RNF13, GNG10, JUN, IL7R, ITGAV, STOM, GPR183, RPS4X

Column: 12967_2025_7135_MOESM3_ESM.xlsx-Cluster_3-gene_names
Genes (310): SH3BGRL, DEK, SERPINA1, ACTG1, NFKBIA, CMTM6, GPNMB, RPL36AL, SAMSN1, PPIB, PRELID1, S100A8, CLEC10A, RPS26, CTSB, SRRM2, RPL15, RPL23, CYCS, CSNK1A1, YWHAH, RPL26, RPS7, SERPINB1, RPL8, COLEC12, PPA1, EREG, CLIC1, PARK7, DSE, HLA-DQB1, C1QA, SLC2A3, PPP1R15A, MS4A6A, RPL36A, PIM3, CTSD, CFLAR, RHOG, RPS18, ENO1, SERPINB9, APRT, RPL32, RPS19, PTGS2, IL7R, FTL, RPLP1, LRRFIP1, RPL27A, MSR1, JAML, WTAP, MS4A4A, LY96, ANXA2, VEGFA, TET2, NFKBIZ, DDIT4, RPS6, RPS4X, HLA-C, NPL, UBE2D3, MCL1, RPS24, CDKN1A, HLA-DPB1, LIPA, A2M, SON, CTSL, KMT2E, RPL11, RPS14, STK17B, HSPD1, FAU, NAP1L1, REL, IL1B, RPL28, RACK1, RPLP2, BCL2A1, VDAC1, TGFBI, CXCL8, IFI30, RPS12, B2M, RPL5, RPL38, PNRC1, RILPL2, FDCSP, EEF1G, ADGRE2, CD44, YBX1, RPL30, GNAS, RPS10, RPL6, CAST, DDX5, COXFA4L3, NAMPT, RPS23, SLC25A6, CTSH, PTPN1, COTL1, PLSCR1, YWHAB, RNASE1, ICAM1, IL1RN, ANKRD12, ETS2, ANXA1, RPS9, PLEK, PRNP, LDHA, RPL23A, SOCS3, FCN1, MNDA, DNAJB6, RGS1, ALDH2, VOPP1, RPL10, RPL10A, RPL3, CORO1A, CCDC88A, APOE, HNRNPA3, CEBPD, RPL9, CD48, MAF, RPSA, OLR1, ADAMDEC1, P4HB, LIMS1, BTF3, NR4A3, RPL14, HNRNPM, RPS8, MARCKSL1, RASGEF1B, PSMA7, COX4I1, HBEGF, UBA52, RPS3, BTG2, GRB2, NACA, CHMP1B, OTUD1, UBC, PDE4B, CD83, RPL19, RPL37, EEF1B2, NR4A1, F13A1, SLCO2B1, ITM2B, CCL18, CCNL1, SRSF7, RPS25, HSP90AB1, FGL2, TMSB4X, CREG1, PCBP2, C1QC, RPL24, ZEB2, CPVL, ITGB2, RARRES1, CTSC, YBX3, PLA2G2D, RPLP0, RPL4, CD59, CFD, DUSP2, ITGA4, H3-3A, ATP13A3, ARPC2, PTPRE, GADD45B, GAPDH, RASSF4, NRG1, SOD2, LCP1, S100A4, LGALS2, S100A11, CIB1, ID2, VCAN, PABPC1, JUNB, GPR183, ZNF331, NFE2L2, SRSF2, RPS3A, PLXDC2, CALM1, TPM3, RALA, RPS27A, RPL18A, TPM4, CD163, FOS, RPL29, LAPTM5, VASP, ZFAND5, METRNL, CCL4, SLC16A3, TIMP1, INSIG1, LGMN, ARHGDIA, CXCL3, SELENOP, FUCA1, CALR, RPS15A, RPL27, RPS5, ALOX5AP, BIRC3, RPL22, RPL18, RPL35A, TNFAIP3, LMNA, FOLR2, IER3, ASAH1, SLC40A1, RPS29, ARPC1B, NFKB1, DDX3X, RPS2, C5AR1, BTG1, RPS16, HSPA5, PTPRC, MXD1, RPS21, C1QB, TNFRSF1B, CHD2, RPS11, RBM39, ATF3, STAB1, EIF4A1, HLA-DPA1, PSAP, FOSB, MTDH, PLAUR, S100A10, AREG, G0S2, RPL7A, RAN, APOC1, HNRNPU, DAB2, FCGR3A, PKM, LSP1, SDCBP, GNAI2, SELENOK, SH3BGRL3, NME2, CTSZ, MMP9, RPL37A, GK
